Paper: PMC5945951
Source: Rummagene, which extracts columns of genes from supplementary tables. Genes are given as human symbols even where the study used another organism, and not in the table's order.

Column: NIHMS920811-supplement-2.xlsx-S4_Single_common_meta-Unnamed_6
Caption: Our study comprises a discovery and a follow-up stage (Supplementary Figure 1, **Supplementary Tables 1–3**)
Genes (123): ANKRD31 CPNE7 LOXL4 SIGLEC9 VPS11 CFAP251 CD19 KCNJ11 PDXDC1 XRCC3 HIP1R RASA2 FLT3 WBP1L PCSK1 GFRAL CALCR ITIH3 MAST3 ANKRD26 AGBL2 PATJ PSMD2 NEK4 ANAPC4 R3HCC1L AKAP6 PDE1C ZWILCH TRIM66 NAV1 MTCH2 MLXIP SLC39A8 LONRF2 GIPR CTBP2 ZNF654 C17orf107 BDNF NUP160 CSPG5 RPAIN CENPO SPOUT1 DHX36 POC5 EIF4G1 TRIM65 SEMA3F TAOK2 HYAL3 PJA2 BLTP3A C17orf58 IL27 WNK1 PPARG NPC1 LMOD1 USP53 NTAN1 PPL PACSIN1 ERAP1 CELA2B SMG6 MYO19 LUZP1 NRXN2 PXK MPV17L2 HSD17B12 CBX8 ZNF502 TRAF3 COL16A1 PDILT SHISA4 STAB1 CCDC34 APC TCF20 MST1R GP1BA ECE2 UBQLN4 PJA1 KCNH2 SYPL2 GTF3A ATG4B ITIH4 GIPC2 MACF1 DDX20 DNASE1 ENTPD6 CRACR2B HOXB7 BBS4 SPCS1 SUGP1 CRB2 SLC35G2 IFI30 CCDC171 GNL3 AKAP10 ZNF133 SH2B3 MON1A IQCK REXO1 ADCY3 DPYD MASP2 SEC16B HIVEP1 TFAP2D GCNT4 ZNF646 RPGRIP1L

Column: NIHMS920811-supplement-2.xlsx-S5_Single_rareLF_each_study-Unnamed_4
Caption: Our study comprises a discovery and a follow-up stage (Supplementary Figure 1, **Supplementary Tables 1–3**)
Genes (12): RAB21 ENTPD6 MC4R HIP1R ZFR2 ZFHX3 ZBTB7B PRKAG1 ACHE GIPR RAPGEF3 KSR2

Column: NIHMS920811-supplement-2.xlsx-S6_Single_sex-het-Unnamed_3; NIHMS920811-supplement-2.xlsx-S7_Single_ancestry-het-Unnamed_3; NIHMS920811-supplement-2.xlsx-S26_Population_CaseControl-Unnamed_3
Caption: Our study comprises a discovery and a follow-up stage (Supplementary Figure 1, **Supplementary Tables 1–3**)
Genes (134): NAV1 SLC39A8 ZBTB7B CCDC171 CALCR BBS4 POC5 TRIM65 AGBL2 KCNH2 ITIH3 SYPL2 GP1BA ZFR2 NUP160 PACSIN1 REXO1 MYO19 IL27 LONRF2 RPGRIP1L ACHE ADCY3 ECE2 ZWILCH C17orf58 PJA2 ANKRD26 PPL LOXL4 VPS11 MACF1 SUGP1 CENPO MPV17L2 SEC16B SPOUT1 GTF3A ZNF502 GFRAL PRKAG1 ANAPC4 GIPC2 PDILT APC PXK TCF20 ANKRD31 SH2B3 CELA2B ATXN1L UBQLN4 SEMA3F CCDC34 TRIM66 WNK1 SMG6 MON1A HSD17B12 CBX8 SLC35G2 PSMD2 NTAN1 USP53 HOXB7 MLXIP DDX20 C17orf107 AKAP10 TAOK2 GIPR HIVEP1 STAB1 BDNF CPNE7 CD19 NEK4 ATG4B ZFHX3 KSR2 PPARG RAPGEF3 DNASE1 GNL3 SPCS1 TFAP2D ERAP1 RASA2 LUZP1 RPAIN HIP1R ZNF654 KCNJ11 MASP2 ENTPD6 DPYD MAST3 WBP1L PDXDC1 SIGLEC9 R3HCC1L IFI30 CFAP251 GCNT4 BLTP3A PJA1 MST1R PCSK1 XRCC3 NRXN2 ZNF169 AKAP6 CSPG5 MC4R ZNF646 EIF4G1 ITIH4 HYAL3 NPC1 CRB2 PDE1C COL16A1 MTCH2 DHX36 SHISA4 ZNF133 TRAF3 LMOD1 CTBP2 PATJ CRACR2B RAB21 IQCK FLT3

Column: NIHMS920811-supplement-2.xlsx-S8_Single_missing_Allanc_stats-Unnamed_3
Caption: Our study comprises a discovery and a follow-up stage (Supplementary Figure 1, **Supplementary Tables 1–3**)
Genes (8): AKAP10 CTBP2 ZFR2 GP1BA CCDC34 CSPG5 SPOUT1 ZNF502

Column: NIHMS920811-supplement-2.xlsx-S9_Reciprocal_conditional-Unnamed_1
Caption: Our study comprises a discovery and a follow-up stage (Supplementary Figure 1, **Supplementary Tables 1–3**)
Genes (112): PDE1C ECE2 GCNT4 NTAN1 CLIP1 IQCK RPAIN AKAP10 PCSK1 BDNF LOXL4 MC4R RABEP1 AGBL2 CALCR HOXB7 R3HCC1L ZNF133 HIP1R SEC16B PPL MAST3 XRCC3 ATXN1L HYAL3 CFAP251 HIVEP1 NT5C2 ADCY9 NEK4 TFAP2B QPCTL CCDC171 IFI30 WBP1L ENTPD6 LUZP1 PGPEP1 HSD17B12 MST1R NUP160 BLTP3A CENPO KCNJ11 SKAP1 DNASE1 MPV17L2 CACNA1D ZZZ3 GPRC5B TFAP2D STAB1 PDILT PDXDC1 CCDC34 NAV1 ITIH3 GTF3A BRAP NPC1 GIPC2 ADCY3 CELA2B ERAP1 ITIH4 ANKRD31 MTCH2 SUGP1 ANKRD26 SMG6 POC5 FLT3 GNL3 IL27 GPR61 SHISA4 SPOUT1 COL16A1 NLRC3 MON1A RPGRIP1L MLXIP SWI5 PSMD2 WNK1 FTO PRKAG1 PXK BCDIN3D GIPR SYPL2 BBS4 NUDT3 GP1BA CRB2 CBX8 EIF4G1 SPCS1 AKAP6 RPTOR ILRUN C17orf107 CTBP2 CD19 PACSIN1 MTIF3 LMOD1 TRAF3 SEMA3F SH2B1 ACHE SH2B3

Column: NIHMS920811-supplement-2.xlsx-S11_Gene-based_sex-specific-Unnamed_1; NIHMS920811-supplement-2.xlsx-S12_Gene-based_single_rareLF-Unnamed_1; nihms920811.nxml--Gene
Caption: Our study comprises a discovery and a follow-up stage (Supplementary Figure 1, **Supplementary Tables 1–3**)
Genes (13): GIPR ZFR2 ANGPTL7 ZNF169 RAB21 MAP1A MC4R SLC6A17 RAPGEF3 ACHE PRKAG1 ALDH3A1 KSR2

Column: NIHMS920811-supplement-2.xlsx-S14_Children-Unnamed_2
Caption: Our study comprises a discovery and a follow-up stage (Supplementary Figure 1, **Supplementary Tables 1–3**)
Genes (13): RAPGEF3 RAB21 HIP1R ZFR2 MC4R ENTPD6 ZBTB7B PRKAG1 GIPR ZNF169 ACHE KSR2 ZFHX3

Column: NIHMS920811-supplement-2.xlsx-S15_Cross-trait-Unnamed_3
Caption: Our study comprises a discovery and a follow-up stage (Supplementary Figure 1, **Supplementary Tables 1–3**)
Genes (133): ATG4B MPV17L2 SLC35G2 CCDC171 CPNE7 MACF1 NRXN2 ZNF654 FLT3 DNASE1 CRB2 POC5 PJA2 GFRAL AKAP6 PPARG CFAP251 PSMD2 KCNH2 MLXIP ZWILCH NUP160 MC4R ITIH3 STAB1 BDNF SEMA3F HOXB7 KSR2 PJA1 PATJ REXO1 TFAP2D MYO19 RAPGEF3 ADCY3 PCSK1 DPYD NTAN1 ECE2 IL27 PDILT PACSIN1 GNL3 GIPR NPC1 SEC16B NEK4 ZFHX3 TRIM65 SMG6 BLTP3A GP1BA ATXN1L HYAL3 SHISA4 MAST3 HSD17B12 CSPG5 LONRF2 LMOD1 PXK GTF3A BBS4 GLT8D1 RASA2 CBX8 UBQLN4 SPOUT1 TRAF3 CD19 PPL SLC39A8 CELA2B USP53 LUZP1 ENTPD6 WBP1L RPAIN PRKAG1 SYPL2 DHX36 IFI30 R3HCC1L ZNF502 AGBL2 SH2B3 ZNF133 WNK1 AKAP10 CENPO ITIH4 ZBTB7B CTBP2 ACHE CRACR2B HIP1R GIPC2 RPGRIP1L ANKRD26 SIGLEC9 VPS11 TCF20 MON1A CHRNE EIF4G1 CALCR IQCK ZNF646 DDX20 MTCH2 PDXDC1 SUGP1 TRIM66 C17orf58 COL16A1 MASP2 GCNT4 ZFR2 ERAP1 TAOK2 PDE1C ZNF169 ANAPC4 RAB21 HIVEP1 CCDC34 APC KLC1 LOXL4 MST1R ANKRD31 KCNJ11

Column: NIHMS920811-supplement-2.xlsx-S20_Fly_data-Unnamed_1
Caption: Our study comprises a discovery and a follow-up stage (Supplementary Figure 1, **Supplementary Tables 1–3**)
Genes (9): KSR2 PRKAG1 ZFHX3 ACHE RAB21 RAPGEF3 HIP1R ENTPD6 ZFR2

Column: NIHMS920811-supplement-2.xlsx-S21_Monogenic_Gene_List-Unnamed_1
Caption: Our study comprises a discovery and a follow-up stage (Supplementary Figure 1, **Supplementary Tables 1–3**)
Genes (39): LEP BBS2 LZTFL1 PCSK1 CEP290 TTC8 BBS4 BBS12 WDPCP NTRK2 KSR2 VPS13B SH2B1 BBS7 OFD1 RAB23 WNT10B MKS1 BBS9 LEPR RAI1 MC4R BBS1 MKKS PRKAR1A ARL6 BDNF TRIM32 TBX3 SIM1 PHF6 SDCCAG8 BBS10 GNAS CEP19 POMC ALMS1 BBS5 GPC3
